Gene lists read by software from the paper's tables and supplementary files (Rummagene). Names were converted to human gene symbols, whatever the organism studied; row order is not kept.

Genes (7): ABI2 CARF CYP20A1 ICA1L NBEAL1 RAPH1 WDR12
Column: 41598_2020_61352_MOESM2_ESM.xlsx-CAD_p_1e-8-Unnamed_4
Caption: Supplemental Table 1

Paper: PMC7066131
